Paper: PMC11227171
Source: Rummagene, which extracts columns of genes from supplementary tables. Genes are given as human symbols even where the study used another organism, and not in the table's order.

Column: 13104_2024_Article_6856.nxml-Table_1-Gene
Genes (5): OCA2 HERC2 IRF4 TYR SLC45A2
